Paper: PMC9512788 (part 2 of 2)
Gene lists read by software from the paper's tables and supplementary files (Rummagene). Names were converted to human gene symbols, whatever the organism studied; row order is not kept.

Column: 41421_2022_438_MOESM16_ESM.xlsx-Supplement_table_18_Significa-gene_a
Caption: and secretory phases of the human uterus, respectively (Fig. 3a; Supplementary Fig. S6a–c, Tables **S16**)  Supplementary Table S16
Genes (185): ACKR2 ACKR3 ADCYAP1 ADRB2 ALOX5 ANGPT2 ANXA1 AXL BMP2 BMP8B BTC C3 C5AR1 CCL11 CCL2 CCL21 CCR1 CCR10 CCR5 CD27 CD40 CD44 CD46 CD47 CD72 CD74 CDH1 CMKLR1 COL14A1 COL17A1 COL18A1 COL1A1 COL1A2 COL3A1 COL4A1 COL4A2 COL4A5 COL4A6 COL5A1 COL5A2 COL5A3 COL6A1 COL6A2 COL6A3 COL7A1 COL8A1 COL9A2 CSF1 CSF1R CSF3 CSPG4 CXCL10 CXCL11 CXCL12 CXCL13 CXCL2 CXCR3 DLL1 DLL4 DPP4 EDN2 EFNA1 EFNA3 EFNA4 EFNA5 EFNB2 EGFR EPHA1 EPHA2 EPHA3 EPHA4 EPHB3 EPHB4 EPHB6 EPOR ERBB3 ERBB4 EREG ESAM F10 FBN1 FGF1 FGF18 FGF2 FGF7 FGFR1 FGFR2 FGFR3 FGFR4 FLT1 FLT4 FN1 FPR3 FZD6 GDF11 GDF9 GPR37 HGF HLA-E HLA-F ICAM1 IFNG IGF1 IGF2 IL15 IL1B IL6 JAG1 KDR KIT LAMA3 LAMC1 LEFTY2 LGR4 LGR5 LTBR MDK MERTK MET MMP2 MST1 NCAM1 NGF NGFR NOTCH1 NOTCH2 NOTCH3 NOTCH4 NPR1 NPR2 NPR3 NRP1 NRP2 NTF3 OXT PDGFA PDGFB PDGFRA PDGFRB PLAUR PLD2 PLXNB1 PLXNB2 PLXNC1 PODXL POMC PROS1 PTHLH PTN PVR PYY RSPO1 SCGB3A1 SELE SELL SELP SEMA3E SEMA4A SEMA7A SIRPA SPP1 TEK TFRC TGFB1 TGFB3 THBS1 TIMP1 TNC TNF TNFRSF10A TNFRSF10B TNFRSF11B TNFSF10 TNFSF12 TNFSF14 TNFSF15 TNFSF9 TYRO3 VCAM1 VEGFA VWF WNT2 WNT4 WNT5A WNT7A

Column: 41421_2022_438_MOESM16_ESM.xlsx-Supplement_table_18_Significa-gene_b
Caption: and secretory phases of the human uterus, respectively (Fig. 3a; Supplementary Fig. S6a–c, Tables **S16**)  Supplementary Table S16
Genes (176): ACKR3 ACKR4 ADCYAP1R1 ADRB2 ALOX5AP ANGPT1 APP AREG ARF1 AXL BMP2 BMP4 BMP7 BMPR1A BTC C3AR1 CCL11 CCL2 CCL20 CCL26 CCL28 CCL8 CCN3 CCR10 CD34 CD44 CD47 CD70 CRIPTO CSF1 CSF3 CSF3R CXCL12 CXCR3 CXCR4 CXCR5 DLL4 DPP4 EDNRA EFNA3 EFNA4 EFNA5 EFNB1 EFNB2 EFNB3 EGFR EPHA1 EPHA2 EPHA3 EPHA4 EPHA7 EPHB3 EPHB4 ERBB4 ESAM FAS FGF7 FGF9 FGFR1 FGFR2 FGFR3 FGFR4 FGFRL1 FLT1 FLT4 FPR1 FPR3 FZD1 FZD2 FZD3 FZD4 FZD5 FZD8 GAS6 GDF11 GDF7 GDNF HBEGF HEBP1 HGF HLA-E HRH1 IGF1R IGF2R IL10 IL11 IL15 IL15RA IL1A IL1B IL1RN IL6 IL7 INHBA INHBB JAG1 JAG2 KDR KITLG KLRC1 KLRG1 LDLR LGR4 LIF LILRB1 LILRB2 LRP1 LTB LTBR MC1R MST1R NCAM1 NGFR NOTCH1 NOTCH2 NOTCH3 NOTCH4 NPPC NPY1R NTF3 NTRK2 NTRK3 OSM OXTR PDGFC PDGFD PDGFRA PDGFRB PGF PLAUR PLXND1 PSAP PTH1R PTH2R PTN PTPRS RARRES2 ROR1 ROR2 RPS19 RSPO1 RSPO3 SCGB3A1 SELE SELL SELPLG SEMA3A SEMA3C SEMA3F SEMA4C SEMA4D SEMA7A SIRPA SMO SORL1 TEK TGFA TGFB1 TGFBR3 TNFRSF10D TNFRSF12A TNFRSF14 TNFRSF1A TNFRSF1B TNFRSF25 TNFRSF9 TNFSF10 TNFSF13B TNFSF9 TYRO3 VEGFA VEGFB VEGFC VIPR2 WNT4 WNT5A

Column: 41421_2022_438_MOESM2_ESM.xlsx-MYOMETRIA-Unnamed_0
Caption: unique set of marker genes (Fig. 1c) and gene ontology (Fig. 1d; Supplementary Tables **S2**)  Supplementary Table S2
Genes (345): A2M ACKR1 ACSL5 ACTA2 ACTG2 ADAMTS4 ADAMTS9 ADGRL4 ADIRF AKAP12 ALDH1A1 ALDH1A3 ALPL ANXA1 ANXA2 APCDD1 APOD APOE APOLD1 AQP1 ARHGAP29 ARHGDIB ARID5B ARRDC3 ASRGL1 ATP1A1 ATP1B1 B2M BAG2 BCAM BGN BIRC3 BST2 C2CD4B CALCRL CALD1 CAPS CAVIN2 CCDC3 CCL20 CCN2 CCND1 CD320 CD34 CD55 CD59 CD74 CD93 CDC42EP3 CFD CFLAR CHRDL1 CHRDL2 CITED2 CKB CKS2 CLDN3 CLDN4 CLDN5 CLDN7 CLEC2B CLU CNDP2 CNKSR3 CNN1 COL12A1 COL1A1 COL1A2 COL3A1 COXFA4L2 CREB3L1 CREM CRIP1 CRIP2 CRYAB CSRP1 CSRP2 CST1 CTSC CXCL12 CXCL2 CXCL3 CXCL8 CXCR4 CYB5A CYBA CYYR1 DCN DDIT4 DEPP1 DES DIO2 DLX5 DNAJC15 DSP DSTN DUSP23 DUSP5 DUSP6 ECM1 ECRG4 ECSCR EDN1 EGFL7 EGR2 ELF3 EMCN EMP1 ENG EPAS1 EPCAM ESAM ETS2 EZR FABP5 FBXO32 FHL2 FILIP1 FILIP1L FLNA FLT1 FRZB FTL FXYD5 G0S2 GADD45A GADD45B GADD45G GDF15 GEM GIMAP7 GJA1 GNG11 GREM1 GSN HBA1 HBA2 HBB HERPUD1 HIGD1B HLA-A HLA-B HLA-C HLA-DMA HLA-DPA1 HLA-DPB1 HLA-DQA1 HLA-DQB1 HLA-DRA HLA-DRB1 HLA-E HOPX HPGD HPRT1 HSD17B6 HSPA1A HSPA6 HSPB6 HSPB8 ICAM2 ID1 ID3 ID4 IDH1 IFI27 IFI6 IGFBP5 IGFBP6 IGFBP7 IL20RA IL32 IL6 ISG15 ITGB8 ITM2A IVNS1ABP JAG1 JCHAIN KCNE4 KCNG1 KCNK6 KCNMA1 KLF2 KLF5 KLK1 KRT18 KRT19 KRT8 LAMA4 LDLR LEFTY2 LEPR LIFR LMCD1 LMOD1 LPAR6 LPP LRRC26 LSP1 LUM MAP3K7CL MFAP5 MGP MGST1 MGST2 MMP11 MMP26 MPZL2 MSX1 MT-CO1 MT-CO2 MT-ND4 MT1F MT1G MT1M MT1X MUC1 MYH11 MYL9 MYLK MYOCD NCOA7 NEDD9 NEXN NFIB NHERF2 NNMT NOTCH3 NPDC1 NPW NR4A3 NRP2 OFD1 OGN PAGE4 PAPSS1 PCDH17 PCP4 PDK4 PDLIM1 PDLIM3 PHLDA1 PHLDA2 PLAC9 PLIN2 PLK2 PLLP PLN PLVAP PMAIP1 PPA1 PPP1R12B PRELP PRXL2A PSMB9 PTGDS PTGER3 RAMP2 RASD1 RCN1 RERGL RGCC RGS1 RGS5 RND1 RORB RPS2 RSPO3 S100A10 S100A11 S100A16 S100A4 SCGB1D2 SCGB1D4 SCGB2A1 SEC14L1 SELE SERPINA5 SERPINB1 SERPINE1 SERTM2 SFRP1 SFRP4 SGK1 SH3BGRL3 SIK1 SLC25A1 SLC26A2 SLMAP SLPI SMIM22 SMOC2 SNCG SOCS3 SORBS1 SORBS2 SOX17 SPARCL1 SPINT2 SPRY1 SRGN STX18 SVIL SYNGR2 SYNPO2 TACSTD2 TAGLN TAGLN2 TAP1 TCEAL2 TCIM TENT5A TES TFPI TFPI2 TGM2 THBD TIMP1 TM4SF1 TM4SF18 TMED3 TMEM101 TMEM141 TMSB10 TNFRSF12A TPD52L1 TPM1 TPM2 TPPP3 TSC22D1 TSC22D3 TSHZ2 TSPAN13 TSTD1 TUBB4B TYROBP UACA VAMP8 VCAN VWF WDR74 WFDC2 ZCCHC12 ZFAND2A ZFP36

Column: 41421_2022_438_MOESM2_ESM.xlsx-STROMA-Unnamed_0
Caption: unique set of marker genes (Fig. 1c) and gene ontology (Fig. 1d; Supplementary Tables **S2**)  Supplementary Table S2
Genes (344): A2M ABCB1 ACKR1 ACSL5 ACTA2 ACTG2 ADAM12 ADAM15 ADAMTS4 ADGRL4 ADIRF ALDH1A1 ALPL ANXA1 APOD APOE APOLD1 AQP1 ARHGAP29 ARRDC3 ASPN ASRGL1 ATP1A1 ATP1B1 B2M BCAM BDKRB1 BGN BHLHE41 BIRC3 BST2 C12orf75 C2CD4B C7 CALCRL CALD1 CAPS CAV1 CAVIN2 CCDC3 CCDC80 CCL20 CCL21 CCN1 CCN2 CCND1 CD200 CD320 CD55 CD74 CD81 CD9 CD93 CDKN1A CEBPD CITED2 CITED4 CKB CLDN3 CLDN4 CLDN5 CLDN7 CLEC14A CLU CNDP2 CNN1 COA8 COL1A1 COL1A2 COL3A1 COXFA4L2 CPE CPM CRABP2 CREM CRIP1 CRIP2 CRYAB CSRP1 CSRP2 CST1 CTSK CXCL12 CXCL2 CXCL8 CXCR4 CYB5A CYP1B1 DCN DDIT4 DEPP1 DES DIPK2B DLX5 DNAJC15 DPT DSP DSTN DUSP2 DUSP23 DUSP5 DUSP6 ECM1 ECRG4 ECSCR EDN1 EFNA1 EGFL7 EHD4 ELF3 EMCN EPAS1 EPCAM ESAM ETS2 EZR FAM107A FILIP1 FILIP1L FLNA FLT1 FRMD4B FTL FXYD3 GABRP GADD45B GADD45G GEM GIMAP4 GIMAP7 GJA4 GLIPR1 GNG11 GNLY GSN HERPUD1 HES4 HIF1A HIGD1B HLA-A HLA-B HLA-C HLA-DMA HLA-DPA1 HLA-DPB1 HLA-DQA1 HLA-DQB1 HLA-DRA HLA-DRB1 HLA-E HMGB3 HOPX HSPB8 HTRA3 ICAM2 ID4 IDH1 IFI27 IGF1 IGF2 IGFBP2 IGFBP5 IL20RA INSIG1 INSR ISG15 ITGB8 IVNS1ABP JCHAIN KCNG1 KCNMA1 KLF2 KLF5 KLF6 KLK1 KRT18 KRT8 LBH LDLR LEPR LGI4 LIFR LMCD1 LMOD1 LPP LRRC26 LSP1 LUM MAP3K7CL MCAM MEF2C MFAP4 MGP MGST1 MGST2 MMP11 MMP26 MPZL2 MT-CO1 MT-CO2 MT-CO3 MT-ND4 MT1A MT1E MT1F MT1M MT1X MT2A MUC1 MYH11 MYL9 MYLK NCOA7 NDUFC2 NEDD9 NEXN NFIB NHERF2 NNMT NPDC1 NR4A2 OCIAD2 OFD1 OGN PALMD PAMR1 PAPSS1 PCDH17 PCP4 PCSK5 PDK4 PDLIM1 PDLIM3 PENK PERP PGRMC1 PIGR PLAC9 PLK2 PLLP PLN PLPP2 PLVAP PNP PODXL PPP1R12B PPP1R14A PRXL2A PSMB9 PTGDS PTP4A1 PTP4A3 RAMP2 RBP1 RBP7 RCAN1 RCN2 RERGL RGS1 RGS16 RGS5 RND1 RPS17 RRAD S100A10 SAT1 SCGB1D2 SCGB1D4 SCGB2A1 SEC14L1 SERINC2 SERPINA5 SFRP1 SFRP4 SGK1 SIK1 SLC26A2 SLC2A3 SLC7A1 SLMAP SLPI SMIM22 SMOC2 SNCG SOCS3 SOD3 SORBS2 SOX17 SPARC SPDEF SPINT2 SPON2 SPRY1 SRGN STC1 STMN1 STX18 SYNE2 SYNGR2 SYNPO2 SYT1 TACSTD2 TAGLN TAP1 TCEAL7 TCIM TES TFPI2 TGFBI TGFBR2 TGM2 THBD THBS2 THY1 TIMP1 TLE1 TM4SF1 TM4SF18 TMEM101 TMEM141 TMSB10 TNFAIP6 TNFRSF12A TNFSF10 TPD52L1 TPM1 TPM2 TPM3 TPPP3 TSC22D1 TSC22D3 TSPAN13 TSPAN7 TSTD1 TWIST2 USP53 VAMP8 VCAN VWA1 VWF WFDC2 ZCCHC12 ZFP36 ZNF331

Column: 41421_2022_438_MOESM2_ESM.xlsx-ENDOTHELIA-Unnamed_0
Caption: unique set of marker genes (Fig. 1c) and gene ontology (Fig. 1d; Supplementary Tables **S2**)  Supplementary Table S2
Genes (462): A2M ABCB1 ABCG2 ABI3 ABL2 ACKR1 ACTA2 ACTG2 ADAM15 ADAMTS6 ADAMTS9 ADCY4 ADGRF5 ADGRG1 ADGRL4 ADIRF ADM5 AFDN AKAP12 ALDH1A1 ALDH1A3 ANGPT2 ANXA2 APCDD1 APLNR APOD APOE APOLD1 AQP1 ARHGAP18 ARHGAP29 ARHGDIB ARID5B ARPC5L ARRDC3 ASPN ASRGL1 ATP1A1 ATP1B1 B2M BACE2 BAG2 BASP1 BCAM BGN BST2 BTG3 C11orf96 C12orf75 C1orf115 C2CD4B C7 CALCRL CALD1 CAPS CAV1 CAVIN2 CCDC3 CCDC80 CCL2 CCL21 CCN1 CCN2 CD200 CD320 CD34 CD53 CD59 CD74 CD9 CD93 CDA CDH5 CDKN1A CEBPD CFD CFI CFLAR CITED2 CITED4 CKB CLDN4 CLDN5 CLEC14A CLEC2B CLEC3B CLU CNN1 COL12A1 COL1A1 COL1A2 COL3A1 COXFA4L2 CPE CRABP2 CREB3L1 CRIP1 CRIP2 CRYAB CSF3 CSRP1 CST1 CTSC CTSK CX3CL1 CXCL2 CYBA CYP1B1 CYTL1 CYYR1 DCN DDIT4 DEPP1 DES DIO2 DIPK2B DLC1 DLL4 DSTN DUSP2 DUSP23 DUSP6 ECM1 ECRG4 ECSCR EDN1 EFNA1 EFNB2 EGFL7 EHD4 ELK3 EMCN EMP1 ENG ENPP2 ENTPD1 EPAS1 ERG ERRFI1 ESAM ESM1 ESR1 ETS1 ETS2 EXOC6 FABP5 FAM107A FAM110D FAM13C FAM167B FAM241A FAM43A FBXO32 FGF7 FHL2 FILIP1 FILIP1L FLI1 FLNA FLT1 FNIP2 FOXC1 FRZB FTH1 FTL FXYD5 GADD45A GADD45G GDF15 GEM GIMAP1 GIMAP4 GIMAP5 GIMAP6 GIMAP7 GJA1 GLIPR1 GMFG GNG11 GPM6A GPR146 GPRC5A GSN GUCY1A2 HBB HBEGF HEG1 HES1 HHEX HIF1A HLA-A HLA-B HLA-C HLA-DMA HLA-DPA1 HLA-DPB1 HLA-DQB1 HLA-DRA HLA-DRB1 HLA-E HSPB6 HSPB8 HYAL2 ICAM1 ICAM2 ID1 ID3 ID4 IDH1 IER3 IFI27 IFI44 IFI44L IFI6 IFIT3 IGF1 IGF2 IGFBP2 IGFBP5 IGFBP6 IGFBP7 IL32 IL33 INSIG1 INSR ISG15 ITGA6 ITGB8 ITM2A JAG1 JCHAIN KANK3 KCNG1 KCNK6 KCNMA1 KCTD12 KDR KLF2 KLF5 KLK1 KRT18 KRT19 KRT8 LAMA4 LBH LCN6 LDLR LEPR LIFR LIPA LMCD1 LMO2 LMOD1 LPAR6 LPP LRRC32 LSP1 LTC4S LUM LY96 MAGED1 MALL MAOA MAST4 MCTP1 MECOM MEF2C MFAP4 MFAP5 MGST1 MGST2 MIF MMP11 MMRN1 MMRN2 MT1G MT1X MT2A MUC1 MX1 MYCT1 MYH11 MYL9 MYLK NCOA7 NDRG1 NEDD9 NEXN NFATC2 NFIB NFKBIA NHERF2 NNMT NOSTRIN NOTCH3 NOTCH4 NPDC1 NR4A3 NR5A2 NRGN NRN1 NUAK1 OCIAD2 OGN PAEP PAGE4 PALMD PAMR1 PAPSS1 PCDH17 PDK4 PDLIM1 PDLIM3 PENK PERP PGRMC1 PHLDA2 PIK3R3 PIM3 PLAAT3 PLAC9 PLAT PLCB1 PLEKHG1 PLK2 PLN PLVAP PMAIP1 PNP PODXL POLR1F PPP1R12B PPP1R14A PRELP PROCR PRSS23 PSMB9 PTGDS PTN PTP4A1 PTPRB PTPRE RALGAPA2 RALGDS RAMP2 RAMP3 RAPGEF4 RASD1 RASIP1 RBP1 RBP5 RCAN1 RCN1 RERGL RFLNB RGCC RGS16 RGS2 RGS5 RND1 ROBO4 RORB RRAD RSPO3 RUNDC3B S100A10 S100A16 S100A4 S1PR1 SASH1 SCGB1D4 SCGB2A1 SEC14L1 SELE SELP SERPINA5 SERPINB1 SERPINE1 SFRP1 SFRP4 SGK1 SH3BGRL3 SHB SLC2A3 SLC39A10 SLCO2A1 SLMAP SMAD1 SMOC2 SMS SOCS3 SOD3 SOX17 SOX18 SOX7 SPARC SPARCL1 SPINT2 SPON2 SPP1 SPRY1 SRGN STC1 SVIL SWAP70 SYNE2 SYNGR2 SYNPO2 TACSTD2 TAGLN TAGLN2 TCEAL7 TCIM TENT5A TFPI TGFBI TGFBR2 THBD THSD7A THY1 TIAM1 TIE1 TM4SF1 TM4SF18 TMCC3 TMED3 TMEM255B TMEM70 TMEM88 TMSB10 TNC TNFAIP3 TNFRSF12A TNFSF10 TPD52L1 TPM1 TPM2 TPM3 TPPP3 TSC22D1 TSHZ2 TSPAN13 TSPAN7 TSTD1 TUBB2B TWIST2 UACA UGCG UPP1 VCAM1 VCAN VEGFC VWA1 VWF WARS1 WDR74 WFDC1 YBX3 ZCCHC12 ZFP36 ZNF331 ZNF385D

Column: 41421_2022_438_MOESM2_ESM.xlsx-EPITHELIA-Unnamed_0
Caption: unique set of marker genes (Fig. 1c) and gene ontology (Fig. 1d; Supplementary Tables **S2**)  Supplementary Table S2
Genes (663): A2M ABCG1 ABHD11 ABRACL ACKR1 ACSL3 ACSL4 ACSL5 ACTA2 ACTG2 ADAMTS4 ADAMTS8 ADAMTS9 ADIRF AFDN AGR2 AGR3 AK4 AKAP12 AKAP19 AKR1C3 ALCAM ALDH1A3 ALDH6A1 ALPL ANAPC4 ANK3 ANKRD37 ANXA1 ANXA2 ANXA3 AP1M2 APCDD1 APOD APOE APOL1 APOL2 APOL4 AQP1 AQP3 ARC AREG ARFIP2 ARG2 ARHGAP26 ARID5B ARL4C ARL4D ARL5B ARSD ART3 ASPN ASRGL1 ATP1A1 ATP1B1 ATP2A2 ATP6V0E2 ATP6V1C2 ATP6V1G1 B3GNT5 B4GALT1 BACE2 BAG2 BASP1 BGN BICDL2 BIRC3 BTG3 C11orf96 C19orf33 C1orf122 C2CD4A C2CD4B C3 C6orf132 C7 C9orf152 CALCRL CALD1 CAPN6 CAPS CASZ1 CAV1 CAVIN2 CBR3 CCDC146 CCDC170 CCDC3 CCDC80 CCHCR1 CCL2 CCL20 CCL21 CCN1 CCN2 CCND1 CD34 CD36 CD55 CD81 CD9 CDC42EP3 CDC50B CDCP1 CDH1 CDKN1A CDS1 CEACAM1 CENPF CENPM CFLAR CITED4 CKB CKS2 CLDN10 CLDN3 CLDN4 CLDN5 CLDN7 CLEC2B CLU CNDP2 CNN1 COA8 COBL COL12A1 COL1A1 COL3A1 COL4A1 CP CPE CPM CRABP2 CRACR2B CRB3 CREB3L1 CREB3L4 CREG1 CREM CRYAB CSRP1 CSRP2 CST1 CST4 CTNNA2 CTSC CTSK CXADR CXCL10 CXCL12 CXCL2 CXCL3 CXCL8 CXCR4 CYB561 CYB5A CYBA CYP1B1 DCN DEFB1 DEFB4A DEPP1 DES DHRS7 DLG5 DLX5 DLX6 DMKN DNAJC10 DNAJC15 DSG2 DSP DSTN DUOX1 DUOXA1 DUSP2 DUSP23 DUSP4 DYNC1I1 ECI2 ECM1 ECRG4 ECSCR EDN1 EFHC2 EFNA1 EHF ELAPOR1 ELF3 ELK3 ELP3 EMCN EMP1 ENPP2 ENPP3 EPAS1 EPCAM EPHA2 ERBB3 ERLEC1 ERRFI1 ESR1 ESRP1 ETS2 EYA2 EZR F11R F2RL1 FABP5 FAM110C FAM174B FAM177A1 FAM43A FBXO32 FGF7 FHL2 FILIP1 FILIP1L FLNA FN1 FOLR1 FOXA2 FRMD4B FRZB FSTL3 FTH1 FTL FXYD3 FXYD5 GABRP GADD45B GADD45G GALNT3 GCNT3 GEM GGCT GGH GJA1 GJA4 GJB1 GLIPR1 GMNN GMPR GNG11 GOLPH3 GPT2 GREM2 GUCY1A2 H2AC6 HERPUD1 HES1 HGD HIF1A HILPDA HK2 HLA-C HLA-DMA HLA-DMB HLA-DOB HLA-DPA1 HLA-DPB1 HLA-DRB1 HMGB3 HMGCR HMGCS1 HMGN5 HOMER2 HOOK1 HOPX HOXB5 HOXB6 HOXB7 HOXB8 HPGD HPRT1 HSD11B2 HSD17B2 HSPA1A HSPB6 HTRA3 ID1 ID3 IDH1 IDO1 IFI27 IFI6 IGF1 IGF2 IGFBP2 IGFBP3 IGFBP5 IGFBP6 IGFBP7 IL1R1 IL20RA IRF6 ISG15 ISG20 ITGA6 ITGB8 ITPKC IVNS1ABP JCHAIN JPT1 JUP KCNG1 KCNMA1 KCTD12 KLF2 KLF5 KLF6 KLK1 KRT18 KRT19 KRT7 KRT8 KRTCAP3 KYNU LAD1 LAMA4 LAMC2 LBH LCN2 LDLR LGMN LGR4 LIMS1 LLGL2 LMCD1 LMO7 LMOD1 LPCAT3 LPP LRATD2 LRP4 LRRC1 LRRC26 LUM LYPLA1 MAFK MAGED1 MAL2 MAP2K3 MAP2K6 MAP7 MBP MCAM MECOM MEDAG MEF2C MFAP4 MFAP5 MFSD2A MFSD6 MGP MGST1 MGST2 MIF MKI67 MMP11 MMP26 MPZL2 MRPL3 MSX1 MSX2 MT-CO1 MT-CO2 MT-CO3 MT-ND4 MT1E MT1F MT1G MT1M MT1X MTLN MUC1 MUC15 MYH11 MYH14 MYL9 MYLK MYO10 NABP1 NAV2 NCOA7 NDUFC2 NEBL NEDD9 NEXN NFIB NFKBID NHERF2 NIBAN2 NOTCH3 NPDC1 NQO1 NR4A2 NRP2 NUDT16 OCIAD2 OCLN OFD1 OGN OPRK1 OVOL1 PAEP PALMD PAPPA PAPSS1 PAQR4 PARD6B PAX2 PAX8 PCCA PCDH17 PCLAF PCP4 PCSK6 PDK4 PDLIM3 PDZD8 PDZK1IP1 PEBP4 PENK PERP PFKFB3 PGAP6 PGRMC1 PHF8 PHLDA1 PI3 PIGA PIGR PIM3 PKHD1L1 PKP2 PKP3 PLA2G4F PLAC9 PLAT PLAUR PLCB1 PLK2 PLLP PLPP2 PMAIP1 POLR1F POU5F1 PPA1 PPM1H PPP1R12B PPP1R14A PPP1R1B PRELP PRKX PRR15 PRR15L PRRG4 PRSS22 PRSS23 PRSS8 PRXL2A PSAT1 PSENEN PSMB9 PTGDS PTN PTP4A1 PTPRF PTTG1 RAB11FIP1 RAB25 RAB3IP RALGAPA2 RASD1 RASSF4 RASSF7 RBM47 RBP1 RBP7 RCN1 RCN2 RERGL RGCC RGS16 RGS2 RGS5 RIMKLB RIPK2 RIPK4 RNF144B RORB RPS17 RPS6KA5 RSPO3 RXFP1 S100A1 S100A10 S100A11 S100A14 S100A4 S100P SAA1 SAMHD1 SAT1 SCGB1D2 SCGB1D4 SCGB2A1 SCGB2A2 SCNN1A SDC4 SDCBP2 SEC14L1 SECISBP2L SELE SERINC2 SERPINA1 SERPINA5 SERPINB1 SERPINE1 SFN SFRP1 SFRP4 SFTA2 SGK1 SGMS2 SH3GLB2 SH3YL1 SHROOM3 SIAH2 SIK1 SLAIN1 SLC15A2 SLC25A1 SLC25A29 SLC26A2 SLC2A3 SLC30A2 SLC34A2 SLC39A14 SLC39A8 SLC44A4 SLC4A7 SLC6A6 SLC7A1 SLIT3 SLMAP SLPI SMAD9 SMC4 SMIM22 SMIM24 SMOC2 SMS SNCG SOCS3 SOD2 SOD3 SORD SOX17 SOX4 SPARC SPARCL1 SPATA13 SPDEF SPINT1 SPINT2 SPON2 SPRY1 SQLE SRARP SRGAP3 SRGN ST14 ST6GALNAC1 STC1 STEAP4 STMN1 STX18 STXBP2 STXBP6 SVIL SYNGR2 SYNPO2 TACSTD2 TAGLN TAP1 TAP2 TC2N TCEA3 TCEAL7 TCIM TES TFCP2L1 TFPI TFPI2 TGFBI TGM2 THAP4 THBD THEM4 THUMPD1 THY1 TICAM1 TIMP1 TIMP3 TK1 TLE1 TM4SF1 TMC4 TMED3 TMEM101 TMEM106C TMEM141 TMEM144 TMSB10 TNC TNFAIP3 TNFRSF12A TOP2A TP53I3 TPD52 TPD52L1 TPM1 TPM2 TPM3 TPPP3 TRAF4 TRH TSC2 TSPAN1 TSPAN13 TSTD1 TUBA1C TUBB2B TUBB4B TWIST2 UBALD2 UBE2C UCP2 UGT2B7 UPK1B USP53 USP54 VAMP8 VCAN VNN1 WARS1 WDR77 WFDC1 WFDC2 WHRN WWC1 XDH XPR1 YBX3 ZC3HAV1 ZDHHC12 ZFP36 ZNF165 ZNF217 ZNF592 ZWINT

Column: 41421_2022_438_MOESM2_ESM.xlsx-VASCULAR_MUSCLE-Unnamed_0
Caption: unique set of marker genes (Fig. 1c) and gene ontology (Fig. 1d; Supplementary Tables **S2**)  Supplementary Table S2
Genes (341): ACKR1 ACSL5 ACTA2 ACTG2 ADAMTS4 ADGRL4 ADIRF ADM ADRA2A AFDN ALDH1A1 ALDH1A3 ANGPTL4 ANXA1 ANXA2 APOD APOLD1 AQP1 ASRGL1 ATP1B1 AVPR1A BASP1 BCAM BGN BIRC3 BTG3 C11orf96 C12orf75 C1QTNF1 C2CD4B C7 CALCRL CALD1 CAPS CAV1 CCDC3 CCL2 CCL20 CCL8 CCN2 CCND1 CD200 CD34 CD55 CD74 CD93 CDC42EP3 CDH6 CDKN1A CEBPD CH25H CITED4 CKB CLDN3 CLDN4 CLDN5 CLEC14A CLEC2B CNDP2 COL1A1 COL1A2 COL3A1 COL4A1 COX4I2 COXFA4L2 CPE CRABP2 CREB3L1 CREM CRIP1 CRIP2 CRYAB CSRP2 CST1 CTSK CXCL12 CXCL2 CXCL8 CYB5A CYBA CYP1B1 CYYR1 DCN DDIT4 DES DIO2 DNAJC15 DSTN DUSP2 DUSP5 DUSP6 ECM1 ECRG4 ECSCR EDN1 EGFL7 ELF3 ELK3 EMCN EMP1 ENG ENPP2 EPAS1 EPCAM ERRFI1 ESAM ESR1 ETS2 FABP5 FAM162B FHL2 FHL5 FLNA FOXC1 FOXC2 FOXS1 FRZB FTH1 FTL GADD45A GADD45B GADD45G GBP1 GDF15 GJA1 GJA4 GNG11 GPX3 GUCY1A2 H4C3 HBA2 HBB HBEGF HERPUD1 HES4 HIGD1B HLA-DMA HLA-DPA1 HLA-DPB1 HLA-DQA1 HLA-DQB1 HLA-DRA HLA-DRB1 HLA-E HMGA1 HOPX HPGD HRH2 HSPA1A HSPA6 HSPB6 ICAM1 ID1 ID3 ID4 IDH1 IER3 IFI27 IFI6 IGF1 IGF2 IGFBP2 IGFBP5 IGFBP7 IL1R1 IL32 IL33 INHBA INSIG1 INSR ITGA6 ITGB8 ITM2A JAG1 JCHAIN KCNA5 KCNE4 KCNG1 KCTD12 KIAA0040 KLF2 KLF5 KLF6 KRT18 KRT19 KRT8 LBH LDLR LGI4 LIFR LMCD1 LMOD1 LPAR6 LRRC32 LUM MAP3K7CL MAT2A MCAM MEF2C MFAP4 MFAP5 MGST1 MMP11 MPZL2 MSX1 MT1A MT1E MT1F MT1G MT1M MT1X MT2A MUC1 MUSTN1 MYH11 MYL9 NCOA7 NEDD9 NEXN NFKBIA NHERF2 NICOL1 NOTCH3 NPDC1 NPW NRGN NTRK2 OCIAD2 OFD1 OGN P2RX1 PAEP PAGE4 PALMD PAPSS1 PDGFA PDLIM1 PDLIM3 PENK PERP PGF PGRMC1 PHLDA1 PHLDA2 PIM3 PLAC9 PLAUR PLIN2 PLN PLPP2 PLVAP PMAIP1 PPP1R12B PPP1R14A PRSS23 PRXL2A PTGDS PTN PTP4A3 RAMP2 RASD1 RBP1 RBP7 RCAN2 RCN1 RCN2 RERGL RGCC RGS1 RGS16 RGS5 RORB RRAD RSPO3 S100A10 S100A16 S100A4 SAT1 SCGB1D2 SCGB1D4 SCGB2A1 SEC14L1 SELE SERPINA5 SERPINE1 SERPINI1 SFRP1 SFRP4 SGK1 SLC2A1 SLC38A11 SLIT3 SLPI SMIM22 SMOC2 SMS SNCG SOD2 SOD3 SORBS2 SOX17 SOX4 SPARCL1 SPINT2 SPON2 SPRY1 SRGN STC1 STMN1 SYNPO2 TACSTD2 TAGLN TAP1 TCEAL7 TES TFPI2 TIMP3 TM4SF1 TM4SF18 TMEM101 TMSB10 TNFAIP2 TNFAIP3 TNFSF10 TPD52L1 TPM2 TPM3 TPPP3 TSC22D3 TSHZ2 TSPAN13 TUBA1B TUBB2B TWIST2 USP53 VAMP8 VCAN VWF WFDC1 WFDC2 ZNF331

Column: 41421_2022_438_MOESM2_ESM.xlsx-IMMUNE-Unnamed_0
Caption: unique set of marker genes (Fig. 1c) and gene ontology (Fig. 1d; Supplementary Tables **S2**)  Supplementary Table S2
Genes (417): ABRACL ACTA2 ACTG2 ADAMTS4 ADIRF AIF1 AKAP12 ALDH1A1 ALOX5AP ANXA1 APCDD1 APOC1 AQP1 ARC AREG ARHGAP18 ARHGDIB ARID5B ARL4C B2M BCAM BCL2A1 BGN BIN2 BIRC3 BST2 C11orf96 C1QA C1QB C1QC C1orf162 C3AR1 C5AR1 CALD1 CALHM6 CAPG CAV1 CCDC3 CCDC80 CCL2 CCL20 CCN1 CCN2 CCND1 CCR7 CD14 CD163 CD1E CD2 CD27 CD300A CD37 CD3D CD3E CD3G CD48 CD52 CD53 CD59 CD68 CD69 CD7 CD74 CD79A CD81 CD83 CD86 CD8A CFLAR CITED2 CKB CLDN4 CLEC10A CLEC2B CLEC7A CLU CMTM6 CMTM7 CNN1 COL12A1 COL1A1 COL1A2 COL3A1 COL4A1 CORO1A COXFA4L2 COXFA4L3 CPA3 CPE CPVL CRABP2 CREB3L1 CREM CRIP2 CRTAM CRYAB CSF1R CSRP1 CST7 CSTA CTSB CTSC CTSD CTSK CTSS CTSW CXCL12 CXCL16 CXCL2 CXCL3 CXCL8 CXCR4 CYBA CYBB CYP1B1 CYTIP DCN DDIT4 DERL3 DES DLC1 DNAAF1 DOK2 DSTN DUSP2 DUSP4 ECM1 ECRG4 EMCN EMP1 EREG ERRFI1 ESR1 EVI2B EZR F13A1 FAM177A1 FCER1G FCGR1A FCGR2A FCGR2B FCN1 FGL2 FHL2 FILIP1L FLNA FN1 FOLR2 FPR1 FRZB FTH1 FTL FXYD5 FYB1 G0S2 GADD45A GADD45G GEM GIMAP4 GJA1 GJA4 GLIPR1 GMFG GNG11 GNLY GPR183 GPR34 GPR65 GPRC5A GPSM3 GSN GUCY1A2 GZMA GZMB GZMH GZMK H1-2 HAMP HAVCR2 HBB HBEGF HCK HCST HERPUD1 HES1 HIF1A HLA-A HLA-B HLA-C HLA-DMA HLA-DMB HLA-DPA1 HLA-DPB1 HLA-DQA1 HLA-DQA2 HLA-DQB1 HLA-DRA HLA-DRB1 HLA-E HMGB2 HPGDS HSPA6 HSPB6 ID1 ID3 ID4 IFI30 IGF1 IGF2 IGFBP2 IGFBP3 IGFBP5 IGFBP6 IGFBP7 IGSF6 IL1B IL1R1 IL1RN IL2RB IL2RG IL32 IL4I1 IL7R INSIG1 IRF8 ISG15 ISG20 ITGB2 JAML JCHAIN JPT1 KCNG1 KLF5 KLK1 KRT19 KRT86 LAIR1 LAMA4 LAPTM4B LAPTM5 LAT2 LCP1 LGALS2 LIFR LILRB4 LIPA LMCD1 LMOD1 LPP LPXN LSP1 LST1 LTB LUM LY86 LY9 LY96 LYZ MAGED1 MCAM MEDAG MFAP4 MFAP5 MGP MMP11 MMP9 MNDA MPEG1 MS4A4A MS4A6A MS4A7 MSR1 MSX1 MT1G MT1X MT2A MYH11 MYL9 MYLK NCF2 NCKAP1L NEXN NFIB NFKB1 NFKBIA NFKBID NHERF2 NKG7 NLRP3 NNMT NPDC1 NR4A2 OGN OLR1 OSM PALMD PAPSS1 PCLAF PDE4B PDLIM1 PDLIM3 PENK PFKFB3 PGRMC1 PHACTR1 PLAC8 PLAC9 PLAT PLAUR PLD4 PLEK PLIN2 PLK2 PPP1R12B PPP1R14A PRSS23 PSMB9 PTGDS PTGER4 PTN PTPRC PTPRE RAC2 RAMP2 RASD1 RBP1 RBP7 RCN1 RCN2 RGCC RGS1 RGS16 RGS2 RGS5 RHOH RIPK2 RORB RSPO3 RUNX3 S100A10 S100A11 S100A16 S100A4 S100A9 SAMHD1 SAMSN1 SAT1 SCGB1D2 SDS SERPINA1 SERPINA5 SERPINB1 SERPINB9 SERPINE1 SFRP1 SFRP4 SGK1 SH3BGRL3 SLA SLC16A3 SLC7A5 SMOC2 SNCG SOCS3 SOD3 SORBS2 SOX4 SPARC SPARCL1 SPI1 SPON2 SPP1 SPRY1 SRGN STC1 STX11 STXBP2 SVIL SYNGR2 SYNPO2 TAGLN TCEAL7 TCIM TGM2 THY1 TIMP3 TLE1 TMSB10 TNC TNF TNFAIP3 TNFRSF12A TNFRSF18 TNFRSF4 TPM1 TPM2 TPM3 TPPP3 TREM1 TREM2 TSC22D1 TSC22D3 TSHZ2 TWIST2 TYROBP UCP2 UPP1 USP53 VAMP8 VCAN VSIG4 WFDC1 XCL1 XCL2 YBX3 ZFAND2A ZNF331

Column: 41421_2022_438_MOESM6_ESM.xlsx-SECRETORY-Unnamed_0
Caption: labeled by specifically expressed marker genes and gene ontologies (Fig. 2b, c; Supplementary Tables **S6**)  Supplementary Table S6
Genes (177): ACSL5 ALDH1A3 APCDD1 APOD APOE AQP1 ARID5B ARRDC3 ASPN ASRGL1 BDKRB1 BGN BHLHE41 C11orf96 C7 CALB2 CALD1 CCDC80 CCL2 CCN1 CCN2 CCND1 CD55 CD74 CD81 CITED2 CKB CLDN3 CNDP2 CNN1 COA8 COL1A1 COL3A1 CRABP2 CRIP1 CSRP1 CST1 CTSD CXCL12 CXCL13 CYB5A CYBA DCN DDIT4 DIO2 DPT EDN3 EGR2 ELF3 ETS2 F3 FAM43A FHL2 FLNA FN1 FOSL1 FRZB GADD45A GADD45B GADD45G GBP1 GDF15 GEM GLIPR1 GNG11 GNLY H2AC6 H4C3 HBA1 HBA2 HBB HERPUD1 HES1 HLA-B HLA-C HLA-DRA HLA-E HMGA1 HMOX1 HSPA6 HSPB6 ICAM1 ID1 ID4 IDH1 IER3 IFI27 IGFBP2 IGFBP5 IGFBP7 IL32 IL6 ISG15 KLF2 KLF6 KRT18 KRT8 LAPTM4B LMCD1 LRRC26 MFAP4 MFAP5 MGP MMP11 MT-ND4 MT1E MT2A MUC1 NFKB1 NFKBIA NHERF2 OGN PAPSS1 PENK PHLDA1 PIM3 PLAC9 PLAUR PPP1R14A PRXL2A PSMB9 PTGDS RAMP2 RASD1 RBP1 RBP7 RCN1 RCN2 RORB RPS17 S100A10 SAT1 SCGB1D2 SCGB1D4 SCGB2A1 SERPINE1 SFRP1 SFRP4 SIK1 SLC2A1 SLC2A3 SLPI SMIM22 SOCS3 SOD2 SOX17 SPARCL1 SPINT2 SPON2 STX18 TAGLN TCIM TGFBI TGM2 THY1 TIMP1 TLE1 TMEM101 TMEM141 TMSB10 TNC TNFAIP2 TNFAIP3 TNFAIP6 TNFRSF12A TPPP3 TSC22D1 TSC22D3 TSTD1 TUBA1B TUBB2B TWIST2 VCAN WFDC2 ZC3HAV1 ZFAND2A ZFP36

Column: 41421_2022_438_MOESM6_ESM.xlsx-SFRP4-Unnamed_0
Caption: labeled by specifically expressed marker genes and gene ontologies (Fig. 2b, c; Supplementary Tables **S6**)  Supplementary Table S6
Genes (146): A2M ACP5 ADAM12 ALDH1A3 ANXA1 APOD APOE ARID5B ARRDC3 ASPN ASRGL1 BGN BHLHE41 BTG3 CALB2 CCL2 CCN1 CCN2 CD74 CEBPD CFD CITED2 CNDP2 CNN1 COL1A2 COL3A1 COL4A1 CRABP2 CRIP1 CRYAB CST1 CTSK CXCL12 CXCL2 CYB5A DCN DDIT4 DKK1 EGR2 ERRFI1 FABP5 FGF7 FHL2 FJX1 FN1 FOSL1 FRZB GADD45A GADD45B GADD45G GBP1 GDF15 GLIPR1 GNG11 GSN H4C3 HBA1 HBA2 HBB HERPUD1 HLA-B HLA-DRA HLA-E HMGA1 HSPA1A HSPA6 HSPB6 HTRA3 ID4 IDH1 IFI27 IGF1 IGFBP2 IL32 IL6 ITM2A KLF2 KLK1 KRT18 KRT19 KRT8 LRRC26 LSP1 LUM MEDAG MEST MIF MMP11 MUC1 NEFM NNMT NPW PAMR1 PCSK5 PDLIM1 PENK PGRMC1 PIM3 PLAC9 PLIN2 PRXL2A PTGDS PTN RAMP2 RASD1 RBP1 RBP7 RCN1 RGS2 RORB RPS17 S100A10 S100A11 S100A4 SAT1 SCGB1D2 SCGB1D4 SCGB2A1 SERPINE1 SFRP1 SFRP4 SLC2A1 SLC2A3 SMIM22 SMOC2 SOCS3 SOD3 SPARC SPARCL1 SPRY1 SYT1 TCIM TENT5A TFPI TGFBI TIMP1 TIMP3 TNFRSF12A TPPP3 TSC22D3 TUBB2B TWIST2 WFDC1 WFDC2 ZC3HAV1 ZFP36

Column: 41421_2022_438_MOESM6_ESM.xlsx-DCN-Unnamed_0
Caption: labeled by specifically expressed marker genes and gene ontologies (Fig. 2b, c; Supplementary Tables **S6**)  Supplementary Table S6
Genes (163): A2M ACTA2 ADAM12 ADIRF AGTR2 ANXA1 APCDD1 APOD ARC ARHGDIB ARID5B ASPN BGN BTG3 C7 CALB2 CALD1 CCDC80 CCL11 CCL2 CCN1 CD55 CD59 CD74 CD81 CKB CKS2 COL12A1 COL1A1 COL1A2 CPVL CRABP2 CREB3L1 CSRP1 CST1 CTSK CXCL1 CXCL12 CXCL14 CXCL8 CYP1B1 DCN DDIT4 DIO2 DKK1 DPT EGR2 ELF3 ERRFI1 ETS2 F3 FABP5 FRZB FXYD5 GADD45G GBP1 GDF15 GEM GSN H2AZ1 HERPUD1 HES1 HLA-C HSPB6 HTRA3 IER3 IFI27 IGF1 IGFBP2 IGFBP5 IGFBP6 IGFBP7 IL32 ISG15 ITM2A KLF6 KLK1 KRT18 KRT19 KRT8 LAPTM4B LIMS1 LSP1 LUM LY6H MBP MEST MFAP4 MFAP5 MGP MIF MMP11 MSX1 MUC1 MYL9 NEXN NFIB NNMT OGN PAMR1 PCLAF PDLIM1 PDLIM3 PENK PGRMC1 PHLDA1 PLAC9 PLAT PLIN2 PMAIP1 POLR1F PPA1 PPP1R14A PRELP PRXL2A PTN RASD1 RBP1 RBP7 REN RGS2 RORB RPS2 S100A11 S100A4 SAT1 SCGB1D2 SCGB1D4 SCGB2A1 SCN7A SERPINE1 SFRP1 SFRP4 SLC26A7 SLC2A1 SMIM22 SMOC2 SNCA SOCS3 SOD3 SPARC SPARCL1 SPON2 SPRY1 STMN1 SVIL TAGLN TCF21 TENT5A TFPI TGFBI TGM2 THBS2 THY1 TIMP1 TIMP3 TMEM101 TNFAIP6 TPM1 TSHZ2 WFDC1 WFDC2 ZFAND2A

Column: 41421_2022_438_MOESM6_ESM.xlsx-INFLAMMATORY-Unnamed_0
Caption: labeled by specifically expressed marker genes and gene ontologies (Fig. 2b, c; Supplementary Tables **S6**)  Supplementary Table S6
Genes (148): ABL2 ACTA2 ADAMTS9 ADM AKAP12 ALDH1A1 ARID5B ASPN ATP6V1G1 BASP1 BGN C11orf96 C3 C7 CAV1 CCDC80 CCL2 CCN1 CCN2 CCN5 CCND1 CD74 CD81 CD9 CEBPD CFD CKB CLEC2B COL1A1 COL1A2 CRABP2 CREB3L1 CRYAB CTSD CTSK CXCL2 CXCL8 CYP1B1 DKK1 DPT ECM1 EGR2 ELL2 ERLEC1 ESR1 FN1 FOSL1 GADD45G GAL GDF15 GNG11 GPRC5A GSN H2AZ1 H4C3 HBA2 HBB HERPUD1 HES1 HILPDA HLA-C HMGB2 HMOX1 HTRA3 ICAM1 ID1 IDH1 IER3 IFI27 IFI6 IGFBP2 IGFBP5 IGFBP6 IGFBP7 IL1R1 IL32 IL33R IL6 ITM2A KLF2 KLK1 KRT18 KRT19 KRT8 LMCD1 LUM MAGED1 MEDAG MFAP4 MGP MMP11 MSX1 MT-CO2 MT1E MT1X MT2A NCOA7 NFKB1 NFKBIA NHERF2 NNMT NPDC1 NPW OGN PAMR1 PAPPA PDLIM1 PENK PGRMC1 PLA2G2A PLIN2 POLR1F PRELP PRSS23 RARRES1 RBP7 RCN1 RDH10 RGS2 RPS17 RPS2 RSPO3 S100A10 S100A4 SCGB1D2 SCGB1D4 SCGB2A1 SFRP1 SFRP4 SH3BGRL3 SLC39A14 SMOC2 SMS SOD2 SPARCL1 SPON2 STMN1 TCIM TGM2 THY1 TNFAIP2 TNFAIP3 TSC22D1 TSC22D3 TUBA1B WFDC1 WFDC2 YBX3
